Paper: PMC8096975
Source: Rummagene, which extracts columns of genes from supplementary tables. Genes are given as human symbols even where the study used another organism, and not in the table's order.

Column: 41419_2021_3731_MOESM2_ESM.doc-0-Gene_Symbol
Caption: 6.0 arrays to analyze 22 sporadic PPGL tumors without common predisposing germline alterations and **1**  Supplementary Tables
Genes (23): AADAC, ADORA3, AGTR1, CACHD1, CLDN1, CPB1, CTH, DBT, DDAH1, DIRAS3, DNAI3, GIPC2, HSD3B2, IGF2BP2, MCOLN2, MCOLN3, P3H2, PLD1, PTGFRN, SAMD13, TGFBR3, TLCD4, VEPH1
